Source: Rummagene, which extracts columns of genes from supplementary tables. Genes are given as human symbols even where the study used another organism, and not in the table's order.

Genes (5): AQP3 POMC SPINK5 STS TGM2
Column: pone.0171178.s001.xlsx-Sheet1-Gene_name
Caption: Green Supermix (Bio-Rad Laboratories) containing 1 mmol/L PCR primer (primer sequences are shown in **S1 Table**)  Real time RT-PCR primers used for quantification od mouse mRNA.(XLSX)  Click here for additional data file

Paper: PMC5295690
